Paper: PMC5945500
Source: Rummagene, which extracts columns of genes from supplementary tables. Genes are given as human symbols even where the study used another organism, and not in the table's order.

Column: oncotarget-09-20294.nxml--Indexes
Caption: The MAP, SBP, DBP, and HR of patients with different genotypes at T1, T2, T**3**  Comparison of hemodynamics parameters of different mdr1 genotype patients(x¯±s)MAPAASBPGGDBPHRTG
Genes (5): TG, HR, SGSM3, DBP, TEAD1
